Paper: PMC2753701
Source: Rummagene, which extracts columns of genes from supplementary tables. Genes are given as human symbols even where the study used another organism, and not in the table's order.

Column: v1.xml-Table_1-Injury_Level
Genes (6): CD4 C6 CD1A C5 C3 C4A
